Paper: PMC8884246
Gene lists read by software from the paper's tables and supplementary files (Rummagene). Names were converted to human gene symbols, whatever the organism studied; row order is not kept.

Column: DataSheet1.docx-2-TFs
Caption: Click here for additional data file
Genes (8): BCL6, CEBPA, CEBPB, E2F4, FOS, GATA3, HIF1A, HNF4A
